Paper: PMC10203406
Source: Rummagene, which extracts columns of genes from supplementary tables. Genes are given as human symbols even where the study used another organism, and not in the table's order.

Column: DataSheet_1.docx-0-Name_1
Caption: by cGAS-STING but not STING or TBK1 or other molecules ( Figure 3A ; **Supplementary Figures 1A–E**)  Click here for additional data file
Genes (7): IL6, CXCL10, IFIT2, ISG15, IFIT1, GAPDH, IFNB1
